Paper: PMC8019207
Source: Rummagene, which extracts columns of genes from supplementary tables. Genes are given as human symbols even where the study used another organism, and not in the table's order.

Column: CAS-112-1603-s003.xlsx-DEGs_upFC_1104-Unnamed_6
Caption: 108 DEGs were identified, consisting of 1009 downregulated genes and 1104 upregulated genes (Tables **[Link]**)  Table S2  Click here for additional data file
Genes (792): MGP, ARL6, KIAA1217, CLCA2, GGPS1, MYO10, ACADL, RTP1, METTL8, TAPT1, GDAP1, PLS3, CLIC3, CCNE1, ABI3BP, HKDC1, PPT1, TMEM245, ARC, DOCK5, ARV1, PIK3C3, FOXP1, TP53AIP1, RERE, PPM1H, BCS1L, COL12A1, ZBED5, MEGF10, CD300LG, MYADM, CACNB1, CMTM8, OXSR1, ASNS, ODAPH, ZNF620, UBE2K, PADI2, DPT, USP45, HOXC13, FYN, ATXN3, FGD6, CDC14A, SCNN1D, RGS3, MLH1, CELSR2, FJX1, DIP2B, DIAPH2, KCNJ9, GSTM4, CPEB4, LZTFL1, RTKN2, CARD16, GRM5, THRSP, AR, KIF12, GLRA3, UEVLD, PHF6, UBE2D1, MEF2C, ETFDH, CDC37L1, MRS2, TPM2, CRLF3, KCTD12, BCAT1, RCN1, IGK, REXO2, PTPN9, NAP1L1, HINT1, WNK1, FGD3, NTRK3, POU3F3, SPATA31C2, LCP1, SLC9A2, PDE3B, ELOVL5, BRWD3, SLC31A2, TMEM135, FCMR, RGS12, MYH9, KCNC3, NKAIN4, TAF5L, GLA, LARS1, TRIM71, TMEM33, CBS, DNAJC2, LIMA1, TRIOBP, USP37, AMD1, STC2, ACLY, SH3BGRL2, ACTA2, TNFSF8, NAT10, MTAP, TRMU, CNIH4, EPB41L4B, MRPS35, GAL, NDRG1, SRSF1, BMP2K, CD36, BCAS1, CDC20B, PDCD2, KRT17, EPAS1, CCL2, FBXO25, TBC1D16, MPL, TMEM151B, SLITRK6, CD9, SHISA2, FUT9, LRATD1, UCHL5, SKIL, CREG2, CP, HMGCR, TANC1, CANX, SLC18B1, ADAMTS1, SHROOM3, ITPRIPL2, CD53, SEH1L, ASB12, PACC1, ECHDC3, SNX18, MYO1B, FKBP15, SLBP, PTGS1, SLC29A2, RALGAPA1, NT5DC1, UBE3C, HOPX, BCL11B, ARL14, OMA1, PARP15, S100A14, AMPD2, SLC4A7, NOP16, RASAL2, SCNN1A, BRSK1, ECPAS, NR2F1, KIF3A, DOCK2, MYL12A, SERPINE1, IFFO2, RTL5, IGFBP2, RAB28, WDR48, FAM181B, STK11IP, BAZ2A, RASGRP2, REEP5, USP25, MRPL4, JUN, WWTR1, MYLK, CSTF3, ATP2C1, PAG1, CXADR, PROSER2, CDK19, PRKDC, RNF144B, AP4E1, PRSS33, GABRA2, BCL2L13, EIF4E, PES1, FN1, PTGES, KIRREL3, AGFG1, RCAN1, YIPF6, P2RY8, ATXN1, NBL1, TRMT11, CYFIP2, KCNK12, UTP25, SPIRE2, ATP6V1C2, CHCHD3, CRNN, PDIA2, HSPB8, IFT25, LSAMP, PFAS, TMC5, CTNNAL1, WAC, CAMSAP2, HGSNAT, DRD2, KDM6A, ANTXR1, PHLDB2, TGM4, VMP1, PPFIBP2, PPIF, KRT15, PDZRN3, SFXN3, GHR, MSL3, TRAF3, NETO2, IQCJ-SCHIP1, ANKRD33B, RPS9, EIF2S3, ABLIM1, MORN5, MMP2, ANXA3, FSD1L, MYC, SNX27, ST6GAL1, ITPR1, RRP15, PAWR, FABP5, MAGEA6, LXN, BHLHE40, TACC1, TRMT10A, CD47, GNMT, PACSIN2, GYPA, ANKRD22, SDC2, CRISPLD1, ZNF135, IFT57, NXPE4, VCL, TUFT1, LYRM7, ABCC5, GUCY1A2, OSMR, MDGA2, SIGLEC5, PGCKA1, THEM5, ATR, PVALB, ELF5, SLC7A11, TAS2R5, SMC1A, THEM4, MOSMO, ABHD3, ETFRF1, HOXD13, JPH1, ETV3, MUCL1, TASP1, SORBS1, SMKR1, ZC3H7B, TBX1, TMEM144, ATF3, KLHL8, ERRFI1, TBX5, SNCG, DBF4B, CIMAP1B, SMPDL3A, ACACA, LYSMD2, ASB2, NKX6-2, MCPH1, PGLYRP2, CDC42EP5, FAM216A, HNRNPC, AAMP, RBM47, MYH11, AGR2, ERVMER34-1, PTPN21, RCHY1, HMCN2, TMEM176B, SLC27A5, ZNF142, HSPD1, APIP, RAB3B, TAF4B, GSPT1, TENT4B, IL20RA, KIF9, ELAPOR1, ZNF506, CST9, CLDND1, SYTL4, EIF1AX, ELAVL1, ADCYAP1, S100A6, NRP1, CD44, MAOA, TTC12, CENPV, SPP1, ARHGAP29, LRRC8B, FDFT1, AZGP1, JAK2, CARNMT1, CYLD, UGGT2, OR2H1, TOX3, S100A10, LYAR, COTL1, PITX1, ARHGDIB, AHCTF1, PREX1, PALLD, SLC2A13, FKBP5, CRLF2, DOP1B, CHM, ME2, PM20D2, ARHGAP42, OR13C4, RBP3, SH3BGRL, SLC12A8, PPARGC1B, MIB1, TARDBP, MAGEA2B, UAP1, SYNCRIP, RPF2, SYNPO2L, DEPDC1, REG1A, SLC7A4, AKAIN1, XYLB, ZNF385B, SVEP1, NUP205, RUNX2, LIMCH1, SUSD3, INPP5F, TTLL4, TARP, IFT56, GFOD1, STK32B, NUPR1, VPS53, WNT16, ITGA4, SDC1, RNF207, UGCG, G3BP1, HMGN5, WASF1, DTWD1, PLEKHO1, MAFB, STAG1, SLC38A11, CDV3, SNAI2, SCIN, HPDL, DUSP16, ANKEF1, DNAH5, NFIA, ENTPD1, STX12, STK36, TRIM36, POLA1, ACTG2, DPH5, KANK1, FHL2, ARHGEF26, SKIC3, TMEM45B, AQR, ADRA2A, CRYZ, WLS, CHML, ATP11A, HDAC9, OSTM1, THADA, TPD52, SCT, YBX1, HFE, SMARCB1, HEG1, TSHZ2, TXN, CCDC6, SLC25A27, ATP10B, HIPK2, IQGAP2, USP2, ATP6V0A2, TSPYL5, FAS, COQ3, CALD1, TPM1, C3orf62, ATP8A2, ME1, PHLDA1, XPOT, C1orf116, SRM, MYORG, FIGLA, GJA1, ID1, PDK1, ZNF502, ACSL4, MBNL1, EMP1, CYP4B1, MUC20, LRP2, ZNF682, CFAP70, NEK6, AHNAK, SCAF11, NEXMIF, AIMP1, IGFBP5, NKAPL, RSRC1, TXLNG, GBX1, LVRN, TOR1AIP2, KRT13, PRPF4, SLC31A1, TNS1, ABCC3, STS, PPFIBP1, HSPA4L, SLITRK5, GNB4, MFAP3L, MYT1, PRKAA2, CNTNAP2, DEGS1, RBPMS, SLC39A8, ANOS1, PPM1E, AADAC, ISCA1, DLX2, RASD1, MCCC2, CPM, MDM4, CLIC4, FANCB, TXNRD1, LRIG1, CARS1, POU2AF2, NRXN3, TNFRSF4, ABITRAM, HSD17B6, MICAL2, ZNF500, TMT1A, ESF1, ROCK2, FAR1, HACD2, ERGIC3, WWC3, SPPL2A, GPC5, TSKU, PXT1, INSM2, H1-6, GATA6, VIP, C1QBP, TBL1X, RGS5, PABIR2, PTK2, CNOT9, GART, CRTAP, PARVA, SMARCAL1, ARL4C, XRCC5, EHF, EFHD1, SLC7A8, HR, STK26, LARP4, CRAT, AGO2, ZMYM2, ALCAM, EDRF1, FASN, FHOD3, PDZK1, SLAIN1, AFF3, TRIB1, SMPD3, DUSP2, XK, BSPRY, GPLD1, TFRC, ESPN, THY1, C9orf152, SLC6A4, UGT8, RASL11B, ZNF804B, GPR132, IPO5, NCOR2, DEAF1, CITED2, SOWAHA, HP1BP3, CHAF1A, NADK2, KLF7, PSME3, EDN1, BPIFA2, CACNB2, B3GALT5, DLL4, DNAJC6, PYGO1, PCDH9, COL27A1, HLA-DRB1, SMTN, RPH3AL, TRIM2, AKT2, SNTB2, PKIB, TNS3, SRF, SCARB1, INHBB, TM4SF1, FUBP1, HSPH1, MITF, DNASE1L3, FGF13, KRTAP9-8, MAP7, CEP57, HS6ST2, TMEM158, RHOBTB1, SAXO4, LAD1, SRPK1, PDLIM5, SLC39A11, NOTCH2, SLC6A9, RBM15, STKLD1, FOXP2, SLC7A1, TMEM72, LYLDT1, IGFBP7, SERBP1, ADAT2, ASAP1, ARAP2, EPPK1, DIS3L2, LST1, SYBU, CAVIN1, TAF1D, EIF3E, ACSL1, PHGDH, SUB1, STAMBPL1, TUBE1, SLC27A2, SLC8A1, TPPP, GSK3B, PIK3C2A, PHF20L1, CYP24A1, FGF18, KRT2, ANLN, NOS3, GNG10, NFYB, PWWP3B, EMG1, FLNB, NIPSNAP3A, ZNF395, TERB1, NMU, STARD3NL, TGFBR3, ZYX, MAPT, GBP1, PPP3CA, KIAA1958, RIOX2, TSR1, TCP11L2, TM9SF3, FXR1, MFSD1, HPRT1, GSPT2, GASK1B, IARS1, CFTR, RADX, TCF4, LRRK1, METAP2, ARRDC4, BFSP2, ASPH, CDKL5, PRDX4, LDLRAD3, LSMEM1, ANGPTL8, LTAP1, DNTT, RLIG1, SEC14L1, YTHDC1, AMBP, ANKH, RUVBL1, ALDH1A3, GRIN1, MMP3, EVI5, SULT1E1, AKAP6, LITAF, HAUS6, NFIB, HSPA1B, VARS1, STK38L, DUSP19, CLEC3A, APOA1, DNAJC21, ETNK2, CLEC7A, SLC25A33, XBP1, ONECUT2, NOM1, CTPS1, RAI14, TFPI2, TRIM69, GGT6, ZNF618, HS1BP3, CALHM6, CCR1, KDM4B, ARHGEF28, OBP2A, PLCH1, ST3GAL5, SYK, ELP1, PIKFYVE, PCDHB5, PPP2R2C, FLACC1, BTG3, ALDH1L2, HSPE1, SELENOP, SMCO4

Column: CAS-112-1603-s001.xlsx-DEGs_downFC_1009-Unnamed_6
Caption: 108 DEGs were identified, consisting of 1009 downregulated genes and 1104 upregulated genes (Tables **[Link]**)  Table S1  Click here for additional data file
Genes (713): TCEAL3, STK11, BARHL1, PLXDC2, MARVELD3, NFKBIZ, LRRC10B, ZBTB20, FGF12, CAPG, REDIC1, RET, EPHA3, TCF4, OGFR, COX6C, DNM1, VSTM4, TPBG, MT1F, SPOCK3, MED25, KCNIP2, GET4, GRAPL, EPHA7, SCN9A, ZBTB46, FADS3, TMEM64, MCOLN3, CGAS, ZNF783, FAM110A, TAPBPL, MC2R, SLITRK4, GLG1, GREB1, MBIP, VAV2, ICOS, FAM151A, AQP3, PDGFRL, BACE2, MYZAP, FAM162A, GATA3, TNFRSF11B, CLDN14, SDK1, SEMA3F, PTK6, ACACB, VPS9D1, GAS1, ZNF264, FBLN1, C1QTNF6, BMP2, MAN1A2, MAP3K10, GPER1, APPBP2, FBXO17, EID1, HEXIM1, AMIGO3, PLEKHG2, CHST3, KLF4, RAB12, GFRA1, ADARB1, LTBP3, ZNF503, FKBP8, ZNF207, NFKB2, NR2F2, MRPL53, TFF3, JARID2, H2BC11, GLUL, MRO, KLHL7, RGR, SEC14L3, PDGFA, H4C15, KLHDC8B, NPAS3, CACFD1, ESR1, LAT2, HMGCLL1, LGALS12, NUDT7, H2BC17, DNAJC22, MINDY2, RALGAPA2, SNTB1, SERHL2, HSH2D, TRMO, NR4A2, HUWE1, CD99L2, PTCHD1, CALML4, ABCB1, CYLD, TLR4, MOSPD3, GUSB, BMF, PTPRK, TLE2, NAIP, ITGB4, GTPBP10, TRIM56, PALM3, UNC5C, HYI, MDFIC, CCDC30, DCX, GPAT3, EIF2B3, MGAM, SLC6A6, IFITM2, SLCO3A1, HOMER3, RGL3, OSBPL2, LLGL2, ST7L, KIF16B, ANKRD23, SPATS2L, MICALL2, CFAP157, ATG16L1, SMUG1, RETREG1, CUX1, H2BC12, FABP7, LHX2, ROBO1, CLEC1B, ADH6, KIAA1549, TGOLN2, HDGFL3, ADSS1, YPEL5, PRICKLE2, H2AC8, HLA-G, WDR54, CDKN1A, DDB2, PBXIP1, LRCH4, MAGEB1, FAM117B, FLRT3, GDF11, RHBDD2, TRIM2, RILPL2, TGFA, TMCC2, AAK1, PPP1R35, TP53TG5, HS6ST1, RASEF, MBP, PNN, MFAP2, DACH1, KIAA0513, HEXIM2, FAM110C, JAM2, PCDH9, PPM1K, NAV2, FRMD6, ACAP1, SACK1A, IDI2, UAP1L1, FLOT1, C16orf82, TPM2, IL17A, SGSM2, STMN3, ZNF483, KCNJ3, PKNOX2, DPP4, GSC, SCRN1, TTBK2, PSD3, NOL3, ST3GAL1, CD276, PDE9A, WDR72, ESPN, MAN1A1, EHBP1L1, CALHM6, MYO16, ST6GALNAC2, NAT14, TACR1, PGPEP1, C1orf226, H2AC12, SLC6A14, SCGB3A2, PIGG, DCTN1, SOCS3, CAMK2N1, IGFBP7, TNFSF13, DOK4, FAM187A, PSME1, GSX1, WIPF1, LDHD, ARHGEF17, OTUB2, COL4A5, SYT1, THSD4, TEAD2, QPRT, POLD4, IFI44, ZGPAT, ATP13A4, HTRA1, JMJD7, ARMC9, TSLP, DLL3, XYLT2, FGF5, NDUFB1, EPHB1, TSPYL2, ATXN7L3B, SNAI3, NMT1, ARID2, PLEKHH2, HBEGF, TMEM91, PDS5B, KLHL13, AK1, COL4A3, KCNJ15, ATP6AP1, TMEM121, H2AC19, FAM53B, EVL, GRTP1, REXO1, IFITM1, LGALS1, IFITM3, CRISP3, SYNGR3, LMCD1, DORIP1, ZSWIM8, SERTAD3, CABP7, TWIST1, IGK, PARP10, H1-2, PIWIL2, KCTD6, ARMCX4, MRPL35, SLC13A1, UBASH3B, PCDH10, ARG1, PARD3, STXBP1, NCALD, TCEA2, TFF1, PLCB1, SLC26A2, CYTH4, TEF, CAMK2B, H2BC3, PAPPA, HIP1, TLE1, CLDN4, RAB15, NMI, COL1A1, SMARCE1, MMAB, HAUS7, ZMYND8, CST3, CLEC1A, PRSS2, NIN, IRF7, H4C8, WNT2B, OSBPL7, PPFIA3, RAPGEF1, ELOVL2, CALHM2, RTKN, ZG16B, VWA1, ASAP3, SLC30A4, MAOB, DGUOK, SACK1B, ZNF713, DCLK1, DNAJC4, SNX21, METRNL, CD74, NEO1, IRF9, NAT1, BCAS3, LIN7A, MKNK2, CRABP2, LTC4S, CD69, CSTPP1, APOBEC3B, CYP1A1, ST8SIA4, IFI6, LDOC1, MSX2, CCDC148, ACVRL1, MEF2A, CD27, TIMP1, DNAH9, NANOS3, TNNT1, KIF6, PCDHGA10, ADCY1, GDPD3, LAMB2, ZNF780B, H2AC17, NRP2, SLC15A2, ZKSCAN1, LURAP1L, LDHB, RASSF8, NKX6-3, RPL36A, UBE2Z, RHOBTB2, CHAD, SLC39A6, KYNU, PPL, BCAR1, UGGT2, H3C3, C19orf25, H2AC6, CIRBP, DCAF5, SHC4, DPY19L2, PLXND1, MEIS3, CES4A, RHOV, SLC12A2, CXCL14, ARHGAP33, SPATA17, DRD1, HLA-F, CLDN3, CEACAM5, ARL4A, GGCX, STAT1, BMP7, FEZ1, RNF181, SLC9A6, SP100, EPHB4, CNKSR2, CD33, H3-4, SOX3, GPATCH2, TGFB1, LOXL1, EPB41L2, KHDC1, CD300LF, EGR1, CBX6, DENND5B, TSPAN5, S1PR4, C22orf23, CEACAM6, CEP43, CSTA, ORC5, NUDT16, DNASE1L1, RASA4B, IL17RC, HNRNPD, SEMA4C, PRSS8, IRF2BPL, CRIP2, GLIS3, PRR20E, H3C7, HLA-C, ROBO2, RPRM, LRRFIP1, TP53I13, JADE2, TMEM187, PIAS2, CKB, PDZD4, CXXC5, DEFB127, HMGB3, NSFL1C, SECISBP2L, APBB2, H3C6, B2M, E2F6, NUCB2, MVK, C8orf88, TRIM10, ABCA5, RALB, KANSL3, MYCN, HGF, PIANP, CA2, SNX22, POLR2F, YPEL3, LGALS3BP, OLFM1, H2BC12L, VPS37D, MATCAP1, VAMP8, ZNF750, AP1S2, PAPSS2, BNIPL, REEP1, ITGA3, LRRC17, MAP3K12, AGXT, DLG4, NECAB1, A4GALT, CPE, CRHR2, HHAT, C2orf68, GDF15, USP45, MARVELD1, MDK, SLC25A27, FXYD6-FXYD2, IGF1R, RGS11, ACOX2, CNNM3, ALB, HERC4, SFXN1, CERS4, STC1, H3C11, ACSL5, ZCCHC2, INO80B, SPINT1, AASS, AIFM2, KCNK2, EFNB3, IRS1, ASB1, ZNF467, FZD2, RHOC, WDR86, PELI3, H3C8, TMSB10, NRCAM, APCDD1L, TMC4, SHISAL1, OBSCN, PODXL, SLC24A3, CYP1B1, NEDD8-MDP1, GCHFR, MYO1G, ARHGEF19, CLEC12B, FADS2, SOX12, SURF1, PPDPF, N4BP3, ISG15, MAP6, MALRD1, PEDS1-UBE2V1, ABHD6, ISG20, ARSG, TMEM238, OR52A1, CCDC74B, TNN, C6orf141, SMIM5, SLC4A5, MOV10, MUC19, ATP2C2, CTTNBP2NL, TIMP3, SOBP, IL27RA, HLA-A, HOXD10, PLXNA2, H2BC21, SOX18, WFDC3, MAT1A, MAP3K8, KCNE4, IFI35, CTBP2, PLEKHB1, BBLN, H4C11, PLIN5, EPS8L2, IGFN1, IFIT1, SEMA6B, MB21D2, CD55, SULF2, BAD, NECTIN3, HLA-B, WIF1, MYOF, NCR2, RFTN1, DOCK5, CD24, SFXN5, AKAP12, RORC, PYROXD2, OBI1, CTSB, IFI27, CHD1L, TP53INP1, PCOLCE, PEX11A, SLC27A6, ELP2, KLHL22, EXOSC1, ADGRD1, PDGFRA, BNIP2, H3C4, PRKAR1A, CLDN18, RIPOR1, RABGAP1L, ZNF821, CDH11, MACROH2A2, MCF2L, GNG13, SALL4, S1PR3, GALNS, CTSH, SLC45A2, PRRT3, EBF3, LYPD3, NPTXR, EGFL7, SEZ6L2, RXRA, SFTPD, MARK1, GPX3, TMEM205, AOPEP, FOS, DMRTC2, SPON1, ADM, NPC1L1, TBC1D9, LAMA5, CTNND2, PDE6C, MEIOC, VPS13A, PTGR3, PACSIN3, MGAT2, CDH18, ZBTB1, ADAMTS19, LRRC55, YPEL1, ADAMTS10, SORBS2, WDR19, ASTN2, CALD1, BMP1, ARL17B, HLA-DQB1, MET, BEND7, OSR2, H2BC5, PYY, TCHH, SMIM22, MAVS, ART1, GJA8, CEACAM1, H2BC9, CXCL12, TTC7B, CUL9, GLCCI1, HOXA5, DOCK10, BROX, GAD2, MESP1, DNAJC12
